Paper: PMC10363146 (part 2 of 27)
Source: Rummagene, which extracts columns of genes from supplementary tables. Genes are given as human symbols even where the study used another organism, and not in the table's order.

Column: 41598_2023_38681_MOESM1_ESM.pdf-322-JUNB
Caption: statistically significant increase of Myc in normal compared to tumour tissue (Supplementary file, Fig. **S1**)  Supplementary Information
Genes (26): ADAM17 APOBEC3A B3GNT5 BCL9L BTN2A1 CD93 CHSY1 CXCL2 DAB2 EGLN3 ENPEP GEMIN4 HDX HNRNPU JMJD6 NRAS PEAR1 PELI1 SH3BP5 SHROOM4 SLC25A43 SRF STEAP4 TNFRSF10D WTAP ZEB2

Column: 41598_2023_38681_MOESM1_ESM.pdf-322-EGR3
Caption: statistically significant increase of Myc in normal compared to tumour tissue (Supplementary file, Fig. **S1**)  Supplementary Information
Genes (25): APOLD1 DDX21 DDX3X DLC1 GNB1 GPR183 HAT1 ISG20L2 JUN KDM6B LRRC32 MSN NUP58 PDGFRB PLXND1 PPRC1 RBMS1 SLC2A14 STX11 TLCD3A TMEM255B TRPC4 YME1L1 ZNF267 ZNF395

Column: 41598_2023_38681_MOESM1_ESM.pdf-322-DNAJB5
Caption: statistically significant increase of Myc in normal compared to tumour tissue (Supplementary file, Fig. **S1**)  Supplementary Information
Genes (26): ACLY CASP7 CCDC102B GNAI3 GPR135 GRK5 KCNK3 KCTD20 KLF10 MAP4K4 NDEL1 NEMP2 NFKBIA NOCT NUP153 NUP62 P2RY8 PDGFB PGM3 PTPRM S100A12 SLC2A3 SLC35G2 SPRY2 STC1 ZBTB2

Column: 41598_2023_38681_MOESM1_ESM.pdf-322-FLNA
Caption: statistically significant increase of Myc in normal compared to tumour tissue (Supplementary file, Fig. **S1**)  Supplementary Information
Genes (26): ADAMTS4 ARRDC3 ASAP1 BAZ1A COL6A3 DAXX DCUN1D3 EPAS1 GPR176 ITPKC KBTBD2 LZTS1 MAP3K14 NFATC1 NONO NUCLEOLIN RIPK1 RNF19B SLC15A4 SLFN11 SNAI1 SPARC TIPE1 UCK2 WDR75 ZNF281

Column: 41598_2023_38681_MOESM1_ESM.pdf-322-CORO1C
Caption: statistically significant increase of Myc in normal compared to tumour tissue (Supplementary file, Fig. **S1**)  Supplementary Information
Genes (25): ACTN1 AFAP1 AMMECR1L CEP170 CHIC2 EEIG2 EHBP1 FAM110C FAM110D HILPDA ITGA5 JDP2 KHDRBS1 LMCD1 LONRF3 NID1 PANX1 PDLIM2 PEA15 PNRC1 RLF SEMA4C SKIL SRGN ZNF496

Column: 41598_2023_38681_MOESM1_ESM.pdf-322-PFKFB3
Caption: statistically significant increase of Myc in normal compared to tumour tissue (Supplementary file, Fig. **S1**)  Supplementary Information
Genes (25): ARID5B CCL2 DEDD DENND5A DEPP1 EGR1 ERRFI1 GPR4 HEATR1 INKA2 KPNB1 LIF LMNA MSH6 NR4A3 PLEKHG2 RAP2A RBMXL1 RELB S1PR3 SHMT2 SOX7 SRSF7 WWTR1 ZCCHC2

Column: 41598_2023_38681_MOESM1_ESM.pdf-323-RRAGA
Caption: statistically significant increase of Myc in normal compared to tumour tissue (Supplementary file, Fig. **S1**)  Supplementary Information
Genes (20): ABCB6 ALDH18A1 AMPD2 BCL3 CCL4L2 ENO1 FHL2 LHX8 MYOF NFKB2 NFKBID NRP2 NUP98 PADI4 PHC2 SASH1 SLC13A5 SRGAP2 STAT4 YEATS2

Column: 41598_2023_38681_MOESM1_ESM.pdf-323-VEGFA
Caption: statistically significant increase of Myc in normal compared to tumour tissue (Supplementary file, Fig. **S1**)  Supplementary Information
Genes (25): ARRB1 ATF3 BCL6 C1orf216 CDH5 CDK18 GJC1 GLIPR1 GNAI2 IL7R KALRN MMP14 MPI NOTCH4 NR1H4 QSOX2 SAP130 SF3A3 SMAP2 TET3 TNFSF18 TTC27 TUBA1A TUBGCP3 USP18

Column: 41598_2023_38681_MOESM1_ESM.pdf-323-NEDD4
Caption: statistically significant increase of Myc in normal compared to tumour tissue (Supplementary file, Fig. **S1**)  Supplementary Information
Genes (25): A2M ANGPTL4 ATF7 CD209 CLEC4D COTL1 DDIT4 ELMO1 GON4L IFNAR2 IL4R IPO9 MMRN2 MPZL1 NLRP3 P4HA1 RASGRP3 S100PBP TCAF2 THBD TP53BP2 TPM3 TUBB USP13 UTP6

Column: 41598_2023_38681_MOESM1_ESM.pdf-323-RNF122
Caption: statistically significant increase of Myc in normal compared to tumour tissue (Supplementary file, Fig. **S1**)  Supplementary Information
Genes (25): ARHGAP29 ATP8B2 BGN CACNA1C CACNA2D1 CASP1 CSPG4 DGKD DISC1 FCGR2A FRMD8 GEM GMEB1 IRAK3 MLKL MTERF4 OSMR PDIA6 RND3 S100A8 SLC2A1 SPART TCP11L1 ULBP2 WDFY2

Column: 41598_2023_38681_MOESM1_ESM.pdf-323-PPM1F
Caption: statistically significant increase of Myc in normal compared to tumour tissue (Supplementary file, Fig. **S1**)  Supplementary Information
Genes (25): ADCY4 AOAH ARHGAP42 ARL4C ARNT BHLHE41 CEP112 CHST11 CXCL8 DNTTIP2 EIF4A3 FTO GJA4 IFFO2 KCMF1 LILRA5 LYN NFATC2 OTUD3 PRICKLE2 PROS1 RAD51D RASSF3 ROBO4 VSTM1

Column: 41598_2023_38681_MOESM1_ESM.pdf-323-SERPINE1
Caption: statistically significant increase of Myc in normal compared to tumour tissue (Supplementary file, Fig. **S1**)  Supplementary Information
Genes (25): ADGRE1 ADRA1B AGO1 CASP5 CNST CRLF3 CSF2RB EXOSC10 GPATCH2 HCLS1 HNRNPF ITGB1 KIRREL1 LRRC59 MYD88 NRBP1 PITPNC1 POLD3 RGS9 RNF217 SERPINB9 SOX17 TCP1 TNFRSF1A WDR26

Column: 41598_2023_38681_MOESM1_ESM.pdf-323-SHANK3
Caption: statistically significant increase of Myc in normal compared to tumour tissue (Supplementary file, Fig. **S1**)  Supplementary Information
Genes (23): AJUBA BTBD19 BTG1 C5AR1 CASP10 CCDC88A CEACAM3 CEBPD EGFLAM F13A1 F2RL3 FAM43A FCGR3B HEATR5B INHBB PHACTR1 PIK3R1 RAPGEF5 S100A9 SLC16A3 SP110 SYNCRIP TAF12

Column: 41598_2023_38681_MOESM1_ESM.pdf-323-NOTCH3
Caption: statistically significant increase of Myc in normal compared to tumour tissue (Supplementary file, Fig. **S1**)  Supplementary Information
Genes (25): ADPRH APOBEC3C CD34 CLEC4C CTTNBP2NL EHBP1L1 ETF1 H6PD LCP2 LHFPL6 NIFK ODF2 PAK1IP1 PHLDB1 PLEKHG5 PMP22 PSMD11 S1PR1 SAMSN1 SELL SIRPB1 TRIP12 USP37 WEE1 ZFP36L1

Column: 41598_2023_38681_MOESM1_ESM.pdf-323-GEMIN5
Caption: statistically significant increase of Myc in normal compared to tumour tissue (Supplementary file, Fig. **S1**)  Supplementary Information
Genes (25): CAP1 CRISPLD2 CYRIA EHD2 FHL5 GDI2 LDLRAD3 MSL1 NDRG1 PLEKHO2 PRR16 RALGDS RILPL2 RNASE2 RUBCNL SFPQ SH3PXD2B SMARCAL1 SUPT7L TRIM5 TRIM9 UGGT1 ZEB1 ZFP69B ZRANB3

Column: 41598_2023_38681_MOESM1_ESM.pdf-323-PFKP
Caption: statistically significant increase of Myc in normal compared to tumour tissue (Supplementary file, Fig. **S1**)  Supplementary Information
Genes (24): ADAP2 AGTPBP1 ARPC2 C1R CD300E CFH CLEC1A CMIP DYNC1I1 FPR1 GART IL2RA INVS LMTK1 LRRC42 MCTP1 MRC1 MTCP1 PIP5K1A PPM1D RASSF2 SLC35D2 TCF4 TNFRSF1B

Column: 41598_2023_38681_MOESM1_ESM.pdf-323-PNO1
Caption: statistically significant increase of Myc in normal compared to tumour tissue (Supplementary file, Fig. **S1**)  Supplementary Information
Genes (24): ARAP3 BNIP3 C1S CBLB DUSP12 ELK3 EPB41L2 FPR2 HTR6 IFI16 IL10 IL1B LILRB2 LIPN LRRC70 MTF1 OSM PLAUR SUPT6H TEX10 TIE1 TRAM2 VSIR WDR47

Column: 41598_2023_38681_MOESM1_ESM.pdf-323-Unnamed_0
Caption: statistically significant increase of Myc in normal compared to tumour tissue (Supplementary file, Fig. **S1**)  Supplementary Information
Genes (5): CWC22 DIPK2B HNRNPK SLC10A6 VMP1

Column: 41598_2023_38681_MOESM1_ESM.pdf-324-YY1AP1
Caption: statistically significant increase of Myc in normal compared to tumour tissue (Supplementary file, Fig. **S1**)  Supplementary Information
Genes (24): ADAM19 AVEN BLMH BMP2K CAPZA1 CASP8 CD14 CD300C CD33 EEF1AKMT3 EMC1 GBP1 HMOX1 IL1R1 KCNJ8 LCP1 LPGAT1 NLRC4 NNMT SF3B1 STAB1 TANGO6 WDR33 ZHX2

Column: 41598_2023_38681_MOESM1_ESM.pdf-324-ZCCHC24
Caption: statistically significant increase of Myc in normal compared to tumour tissue (Supplementary file, Fig. **S1**)  Supplementary Information
Genes (26): ACTR3 ADAMTS2 BBS9 CD53 CEACAM4 CLASP1 COLGALT1 DDX5 GPR161 IFNGR2 IL24 KIF3C KRT75 NIN PAG1 PLEKHM2 RASGRP2 SIRPB2 SKI SLC24A4 SLC43A3 SRBD1 TFPI TYMP UGDH VSIG4

Column: 41598_2023_38681_MOESM1_ESM.pdf-324-ATP2B4
Caption: statistically significant increase of Myc in normal compared to tumour tissue (Supplementary file, Fig. **S1**)  Supplementary Information
Genes (25): ATP13A3 CALHM5 CCL7 CFHR1 CREM DHX57 EHD3 EMILIN2 ENAH HK3 IRF9 MFSD11 MYO1G NAMPT OLFML2B P3H1 PGM2L1 SACS SP100 SRSF4 TAF11 THOC5 TNFSF11 TRPV2 YBX1

Column: 41598_2023_38681_MOESM1_ESM.pdf-324-PDIA5
Caption: statistically significant increase of Myc in normal compared to tumour tissue (Supplementary file, Fig. **S1**)  Supplementary Information
Genes (25): AGO3 ANXA5 BARD1 CAVIN1 CDH11 CLEC4A CXCR2 DCBLD1 FUT4 GPLD1 HIP1 KCTD3 KLRG1 LILRB1 MMP8 PCDHGC3 PUS7 RASGRP4 SDCCAG8 SLC25A37 THRAP3 TLR6 TNFAIP1 TNFSF13B TXNDC12

Column: 41598_2023_38681_MOESM1_ESM.pdf-324-CXCL3
Caption: statistically significant increase of Myc in normal compared to tumour tissue (Supplementary file, Fig. **S1**)  Supplementary Information
Genes (26): ADGRE2 CD200 CHSY3 COL12A1 COL4A2 DHX9 EML4 IRS4 LY6G6C MPEG1 MYL5 NECAP2 PDCD1LG2 PEAK1 PRKCB RFFL SAMHD1 SLC1A4 SLCO2B1 SPEN TRDMT1 TRIM38 WDFY1 YBX3 ZNF462 ZNF597

Column: 41598_2023_38681_MOESM1_ESM.pdf-324-MAP7D2
Caption: statistically significant increase of Myc in normal compared to tumour tissue (Supplementary file, Fig. **S1**)  Supplementary Information
Genes (24): CD226 CD68 COL27A1 DENND3 EOGT GTPBP2 IRF2BP2 KCTD11 LINGO1 MAP2K3 MBD5 MNDA MYO1B PDLIM1 PPT1 SEL1L3 SIGLEC5 SLC6A5 ST3GAL2 TRAF1 TRNAU1AP TTC13 TTLL7 WIPF2

Column: 41598_2023_38681_MOESM1_ESM.pdf-324-IPMK
Caption: statistically significant increase of Myc in normal compared to tumour tissue (Supplementary file, Fig. **S1**)  Supplementary Information
Genes (25): AATF C5orf58 CD4 CSF1R ENTPD7 FGD5 FHL3 FSTL1 GPR84 HNRNPH1 KLHL33 MS4A6E MT1X P2RX1 PLEKHM3 PREX1 RAD51B RNF24 TEAD4 TMEM217 VEZT WASF2 YWHAG ZNF830 ZYX

Column: 41598_2023_38681_MOESM1_ESM.pdf-324-IL13RA2
Caption: statistically significant increase of Myc in normal compared to tumour tissue (Supplementary file, Fig. **S1**)  Supplementary Information
Genes (26): ADCY3 ATF2 AXL CCDC184 CD69 EIF2B4 FCN1 GFOD1 GPN1 GUCY1A2 HDGF MSRB3 MYLK NBPF10 NOS2 PBX2 PLXDC2 S100A7 SLC30A1 SMC6 SPSB1 SSR3 TTC21B TTC28 TTC4 TTLL4

Column: 41598_2023_38681_MOESM1_ESM.pdf-324-RNASE1
Caption: statistically significant increase of Myc in normal compared to tumour tissue (Supplementary file, Fig. **S1**)  Supplementary Information
Genes (26): ADGRE3 APLF CCNYL1 CLEC7A DYNC1I2 ELK4 FADS1 FADS3 GFRAL GIT2 HELB IL4I1 IRAK2 LAIR1 LBR LIX1L MAF MID1 NXPE3 PARP1 PPP1R3B R3HDM1 TMEM106A TPM4 UBE2Z USP31

Column: 41598_2023_38681_MOESM1_ESM.pdf-324-MKNK1
Caption: statistically significant increase of Myc in normal compared to tumour tissue (Supplementary file, Fig. **S1**)  Supplementary Information
Genes (26): ACTN3 ARHGDIB C1RL CCL8 CD86 CDC42EP3 CR1 CXCR4 DAAM2 DSCC1 FAM20A FOLR2 FSTL3 HNRNPR JAG1 KDM3A LIPI METAP1D MS4A6A NRIP1 OAS3 PLEK POFUT4 PRRC2C RIMKLA ZSWIM2

Column: 41598_2023_38681_MOESM1_ESM.pdf-324-SLC11A1
Caption: statistically significant increase of Myc in normal compared to tumour tissue (Supplementary file, Fig. **S1**)  Supplementary Information
Genes (25): ABCF1 AGAP1 ARL5B BICD1 C19orf38 CCNL1 CNOT12 EIF2S3 HNRNPC ITPRIPL1 KDM5B KIF2A MALT1 NAV1 NES NIBAN1 PDE3A REL RFX3 RPH3A RUNX2 SFXN3 SIRPA STK17B WDPCP

Column: 41598_2023_38681_MOESM1_ESM.pdf-325-LOH3CR2A
Caption: statistically significant increase of Myc in normal compared to tumour tissue (Supplementary file, Fig. **S1**)  Supplementary Information
Genes (24): ABLIM3 APOL3 BNIP2 CCR1 CD163 CEBPB CSDE1 CWC25 DUSP11 FES FHOD1 INPP5B KLF8 LAPTM5 LDHA NBPF9 PDCD11 RECQL S1PR3 SMOX TMEM218 TMEM71 TNFSF8 XRCC5

Column: 41598_2023_38681_MOESM1_ESM.pdf-325-LILRA1
Caption: statistically significant increase of Myc in normal compared to tumour tissue (Supplementary file, Fig. **S1**)  Supplementary Information
Genes (26): APAF1 C1QB CEP164 CHST15 COL4A1 CRK DOCK1 EHD4 FLI1 IGSF21 KIF21B MYO1F NBPF15 NUP85 OGFRL1 PANK2 PLXNC1 PNMA2 RCSD1 RHO SIGLEC9 SLFN5 SP3 TULP3 ZC3HAV1L ZMYM4

Column: 41598_2023_38681_MOESM1_ESM.pdf-325-RGS2
Caption: statistically significant increase of Myc in normal compared to tumour tissue (Supplementary file, Fig. **S1**)  Supplementary Information
Genes (26): ACTR2 ANTXR2 AP4B1 ARHGAP22 CPAP DOCK2 FUBP1 HSPB8 IL1RAP IWS1 LRRFIP1 MSH2 ORC2 P4HA2 PLOD1 POLR1B POLR3C PPP1R16B RASSF5 RPGRIP1L SAMD8 SLIT3 STING1 TICAM1 TRIM34 VANGL1

Column: 41598_2023_38681_MOESM1_ESM.pdf-325-TARDBP
Caption: statistically significant increase of Myc in normal compared to tumour tissue (Supplementary file, Fig. **S1**)  Supplementary Information
Genes (25): AGFG1 APOBEC3F ARL13B CD1D CD72 CDC27 CNOT9 DBH FKBP7 HES1 IL13 KATNAL1 LAMC1 LDHAL6B MAML2 PTPN18 RPS6KB1 SH3GL1 SP140L SQOR TAF13 TTYH3 TUT4 UGCG ZNF318

Column: 41598_2023_38681_MOESM1_ESM.pdf-325-GPCPD1
Caption: statistically significant increase of Myc in normal compared to tumour tissue (Supplementary file, Fig. **S1**)  Supplementary Information
Genes (24): ACSM4 ARHGAP10 C1orf198 CCL19 CDKN1A CHEK2 CYBB CYP7A1 DIP2B ECD EFTUD2 IER3 IER5 INPP5D INTS6L MS4A1 NAP1L1 NFAM1 RXFP1 SDC3 SH3KBP1 STK38 TLR1 TTYH2

Column: 41598_2023_38681_MOESM1_ESM.pdf-325-CASC3
Caption: statistically significant increase of Myc in normal compared to tumour tissue (Supplementary file, Fig. **S1**)  Supplementary Information
Genes (26): C3AR1 CDK2 CLIC2 CNOT11 DLX5 EDEM1 GNL1 GRAP2 GYPE HOXA4 HPCAL1 HPS3 KLF2 MAP3K2 ME1 MGAT2 MS4A4A MTHFR NFE2 PARP14 RPA1 SIGLEC10 SPOP THEMIS2 TMEM67 VCAM1

Column: 41598_2023_38681_MOESM1_ESM.pdf-325-C3
Caption: statistically significant increase of Myc in normal compared to tumour tissue (Supplementary file, Fig. **S1**)  Supplementary Information
Genes (26): AIF1 ALS2 C1QC CCN2 CD300LB CGREF1 CNRIP1 CXCR1 DAPP1 DDI2 DHX8 DSE FBXL7 FIRRM FKBP1A FNDC3B GEN1 IRF1 NEK6 NPHP3 NRROS PML TRIM6 TUBB6 VAMP3 ZNHIT6

Column: 41598_2023_38681_MOESM1_ESM.pdf-325-GYPC
Caption: statistically significant increase of Myc in normal compared to tumour tissue (Supplementary file, Fig. **S1**)  Supplementary Information
Genes (26): ANKRD6 ARHGEF10 BIRC3 ENTPD1 FEZ1 FOXP3 GAS2L3 HECW2 KRT32 MCTP2 NABP1 NOL3 P2RY6 PALMD PPP1R9B RBM17 RCN1 RPGR SNRNP40 SSTR2 SYNJ2 TGFB1 THG1L TMEM273 XPNPEP1 ZNF207

Column: 41598_2023_38681_MOESM1_ESM.pdf-325-HCK
Caption: statistically significant increase of Myc in normal compared to tumour tissue (Supplementary file, Fig. **S1**)  Supplementary Information
Genes (26): BCORL1 BMAL2 C17orf107 CSF3R DNAJC18 ETV6 FFAR3 FKBP10 FMNL1 FRMD4B GAB3 GRK3 JCAD MED8 METAP2 PCDHAC2 PDLIM3 PPP3R1 RAB3IL1 RASA3 RNASE4 SEMA5B SOCS5 VAV1 VCF1 ZNF438

Column: 41598_2023_38681_MOESM1_ESM.pdf-325-CDC42EP4
Caption: statistically significant increase of Myc in normal compared to tumour tissue (Supplementary file, Fig. **S1**)  Supplementary Information
Genes (26): ARHGEF2 ARSB BCL2A1 CEP135 CSF1 EVA1C HEG1 HK2 L3HYPDH LYVE1 METTL13 MYOCD NBPF14 NFYA NUFIP2 PIEZO2 PUS10 RASAL3 RNF128 RPIA RRM2 SCIMP SOD2 STAMBP UIMC1 VASH1

Column: 41598_2023_38681_MOESM1_ESM.pdf-325-FZD5
Caption: statistically significant increase of Myc in normal compared to tumour tissue (Supplementary file, Fig. **S1**)  Supplementary Information
Genes (24): AMDHD1 APBB1IP ARHGAP30 CDK12 CEP85L CLEC2B DCHS1 DOK2 DZIP1L ERCC3 IDH1 KBTBD11 KSR1 LHFPL2 MAP3K12 PARVA PLOD2 RAB20 RAB9B RNASE6 SIGLEC12 THADA TLR8 WDR35

Column: 41598_2023_38681_MOESM1_ESM.pdf-326-CXCL12
Caption: statistically significant increase of Myc in normal compared to tumour tissue (Supplementary file, Fig. **S1**)  Supplementary Information
Genes (14): ADPRH ATP8B2 C5AR1 CD300E DUSP22 FPR1 HVCN1 KIRREL1 KLF4 LRRC59 PER2 RASSF2 TAMALIN TNFSF18

Column: 41598_2023_38681_MOESM1_ESM.pdf-326-BRE
Caption: statistically significant increase of Myc in normal compared to tumour tissue (Supplementary file, Fig. **S1**)  Supplementary Information
Genes (24): ACTN1 AHDC1 APLNR ARHGAP25 ARL4C CD209 COL5A2 CRISPLD2 CYFIP1 FCGR1A GAL3ST4 JOSD1 JUN MSN PAPOLG PHACTR1 PIK3C2B RABGAP1L S100A16 SEMA4C SP110 STX4 TSPAN18 WDR47

Column: 41598_2023_38681_MOESM1_ESM.pdf-326-CACNA2D4
Caption: statistically significant increase of Myc in normal compared to tumour tissue (Supplementary file, Fig. **S1**)  Supplementary Information
Genes (25): BYSL COPA CTTNBP2NL DCUN1D3 EPB41L2 EVI2B FPR2 GPATCH2 IFI44 LMNA MCM6 MLKL NDEL1 NTF3 PHLDB1 PIK3CG PLK3 PRKD3 PSMB2 PTPRE RAB23 SERBP1 TGFB3 TSLIG2 USP48

Column: 41598_2023_38681_MOESM1_ESM.pdf-326-RNFT1
Caption: statistically significant increase of Myc in normal compared to tumour tissue (Supplementary file, Fig. **S1**)  Supplementary Information
Genes (24): AMPD2 ATXN1 CASP10 CEP170 CTNNB1 DDB2 F13A1 FN1 GPR135 HELZ IL4R JDP2 MCTP1 MFGE8 MPZL1 MYOF NAIP NUP58 PAK2 PMS1 PRPF38A SETDB1 VRK2 WAS

Column: 41598_2023_38681_MOESM1_ESM.pdf-326-CEP110
Caption: statistically significant increase of Myc in normal compared to tumour tissue (Supplementary file, Fig. **S1**)  Supplementary Information
Genes (26): CAP1 CFLAR CMKLR1 DHX33 DNAJB5 DYRK2 FCMR IFFO2 IL18R1 KCNA6 MIDN MNMIP1 P2RX7 PEX13 PLEKHG5 PSMD11 RHBDF2 RNF19B S100A8 SAP130 SNAI1 STK10 STX2 SYNE1 TLN1 TRAM2

Column: 41598_2023_38681_MOESM1_ESM.pdf-326-EPHA3
Caption: statistically significant increase of Myc in normal compared to tumour tissue (Supplementary file, Fig. **S1**)  Supplementary Information
Genes (26): ABI3 ADORA2A AFAP1 ARNT ASCC1 DCDC1 EPHA2 FLNA HLA-DRA HPS5 IL10RA IL10RB MCEMP1 NFKBID NOL9 NR4A3 NRP1 PLSCR4 POLD3 RAI14 RNASE2 RNF112 TMEM26 UTP6 WWTR1 ZNF641

Column: 41598_2023_38681_MOESM1_ESM.pdf-326-RRM2
Caption: statistically significant increase of Myc in normal compared to tumour tissue (Supplementary file, Fig. **S1**)  Supplementary Information
Genes (26): APOBEC3A C1QA C1orf162 CALHM2 CCL2 CD80 CORO1C DAPK1 DPYSL2 GPR132 HDAC3 HIVEP2 IFITM3 IL2RA KALRN LTA4H MRC1 MTF2 PCDHB3 PELI1 S100A12 SEC23A STKLD1 TNFAIP8 VIM WDR46

Column: 41598_2023_38681_MOESM1_ESM.pdf-326-GBGT1
Caption: statistically significant increase of Myc in normal compared to tumour tissue (Supplementary file, Fig. **S1**)  Supplementary Information
Genes (24): ANTXR1 AP3S1 ARID5A C1orf216 CSGALNACT2 DCLRE1B DESI2 FCER1G HNRNPH3 KCNJ5 MAPK14 NID2 OR5V1 PLAUR PLEKHO2 PYGL RNF217 S100A9 SLAMF1 SLC7A5 TESK2 TPM3 TUBA1A VSIR

Column: 41598_2023_38681_MOESM1_ESM.pdf-326-GGCX
Caption: statistically significant increase of Myc in normal compared to tumour tissue (Supplementary file, Fig. **S1**)  Supplementary Information
Genes (26): BCL10 CD28 CFAP96 COTL1 CSRNP2 DUSP14 EHBP1L1 FILIP1L FRMD4A GNB1 ISG20L2 JAML KERA NCBP3 NFATC3 PDE4B PHF13 PIK3CD PLSCR1 RASSF3 SERPINB8 SLC39A10 SLFN12 STAT4 THUMPD2 ZEB2

Column: 41598_2023_38681_MOESM1_ESM.pdf-326-FCAR
Caption: statistically significant increase of Myc in normal compared to tumour tissue (Supplementary file, Fig. **S1**)  Supplementary Information
Genes (26): ANKZF1 CCDC88C CDH2 CHST11 CREG1 FGD6 GNAI3 GPR183 HEYL IFNAR2 IL21R ITGAM LAMC3 MYD88 NRP2 PHC1 PKD1L1 PLXND1 PMEPA1 PPP1R18 SERTAD2 SGK1 SLC15A4 TET3 WARS1 WSB1

Column: 41598_2023_38681_MOESM1_ESM.pdf-326-CD6
Caption: statistically significant increase of Myc in normal compared to tumour tissue (Supplementary file, Fig. **S1**)  Supplementary Information
Genes (23): AFAP1L2 CLSTN3 CNR2 COL15A1 CRLF3 CXCL2 CXCL8 DLC1 EGFLAM ENG FAM110C FMO3 KCTD20 KPNA2 P2RY8 PADI4 PHACTR4 PHKA2 PRIMA1 RAD51D RNF125 SLAMF8 SMARCAL1

Column: 41598_2023_38681_MOESM1_ESM.pdf-326-Unnamed_0
Caption: statistically significant increase of Myc in normal compared to tumour tissue (Supplementary file, Fig. **S1**)  Supplementary Information
Genes (11): ALPK2 CEP68 GIMAP4 GPR141 IKZF1 IL6ST LIG3 MAP7D3 MDM2 MYADM SFT2D2

Column: 41598_2023_38681_MOESM1_ESM.pdf-327-CFH
Caption: statistically significant increase of Myc in normal compared to tumour tissue (Supplementary file, Fig. **S1**)  Supplementary Information
Genes (26): ADGRE1 ANXA5 C1S CBLB CD33 CEACAM3 CXCR2 EML4 GPR161 HK3 IPMK IRS4 NLRP3 NOTCH2 PCBP1 SFPQ SKIL SLC2A1 STARD13 TLR6 TNFRSF10D TUBB TUBGCP3 TYMP WDFY1 ZC3H12A

Column: 41598_2023_38681_MOESM1_ESM.pdf-327-HTR6
Caption: statistically significant increase of Myc in normal compared to tumour tissue (Supplementary file, Fig. **S1**)  Supplementary Information
Genes (26): APOBEC3C BCL9L CACNA2D1 CFHR1 CLEC4D DDX3X DUSP12 EEIG2 FCGR3B FOSB GPR4 HNRNPU IL13RA2 JMJD6 KCMF1 LILRA5 LINGO1 MB21D2 MNDA NECAP2 PCDHGC3 PDK1 PPT1 SH2B3 SLC24A4 ZNF496

Column: 41598_2023_38681_MOESM1_ESM.pdf-327-BCL3
Caption: statistically significant increase of Myc in normal compared to tumour tissue (Supplementary file, Fig. **S1**)  Supplementary Information
Genes (25): ALDH18A1 BHLHE41 CCDC88A COL12A1 DYRK3 FGD5 HNRNPH1 IRF2BP2 KCNK3 KPNB1 LRP1 LYAR MMP8 PIP5K1A RBM8A RNASE1 RPS6KC1 SAMHD1 SERPINB9 SH3PXD2B SP100 TEAD4 TRPC4 TRPV2 TTLL7

Column: 41598_2023_38681_MOESM1_ESM.pdf-327-NR1H4
Caption: statistically significant increase of Myc in normal compared to tumour tissue (Supplementary file, Fig. **S1**)  Supplementary Information
Genes (26): ADAP2 ADCY3 CSF2RB DAXX DISC1 DNAJC10 ENTPD7 H6PD LILRB1 LILRB2 MKNK1 MMP14 MS4A6E MSRB3 ODF2 PDLIM1 PHC2 RALB SPEN TTLL4 WDFY2 WDR26 YEATS2 YY1AP1 ZNF267 ZNF462

Column: 41598_2023_38681_MOESM1_ESM.pdf-327-GON4L
Caption: statistically significant increase of Myc in normal compared to tumour tissue (Supplementary file, Fig. **S1**)  Supplementary Information
Genes (26): A2M ADGRE2 C5orf58 CGAS FSTL3 HCLS1 HEATR5B INKA2 KCTD11 MAT2A MTF1 NFKB2 NXPE3 PROS1 RSU1 SHROOM4 SIRPB1 SLC11A1 SLC6A5 SMAP2 SSR3 TAF5L TNFRSF1B TPM4 TRIM9 ZCCHC24

Column: 41598_2023_38681_MOESM1_ESM.pdf-327-FCGR2A
Caption: statistically significant increase of Myc in normal compared to tumour tissue (Supplementary file, Fig. **S1**)  Supplementary Information
Genes (25): ARHGAP29 ARHGDIB ARPC2 ARRB1 C19orf38 CASP4 CLEC4C CSF1R FADS1 FOLR2 GNAI2 IPO9 NNMT OSM PBX2 RGS9 RIPK1 SELL SRGAP2 SUPT7L TAF12 TRNAU1AP TTC13 TTC28 VEZT

Column: 41598_2023_38681_MOESM1_ESM.pdf-327-RLF
Caption: statistically significant increase of Myc in normal compared to tumour tissue (Supplementary file, Fig. **S1**)  Supplementary Information
Genes (26): AATF ACBD3 ATF7 ATP2B4 BTBD19 CCNYL1 CMIP COLGALT1 EHD2 ELMO1 EPC1 FCN1 GLIPR1 IL10 LBR LHX8 LIF NBPF10 PRRC2C RAD51B SAMSN1 SFXN3 SIRPA STAB1 VSTM1 ZFP69B

Column: 41598_2023_38681_MOESM1_ESM.pdf-327-FTO
Caption: statistically significant increase of Myc in normal compared to tumour tissue (Supplementary file, Fig. **S1**)  Supplementary Information
Genes (25): AXL BGN C1R CD86 ELL2 ENO1 FADS3 FBXO42 IL7R IRAK3 LCP2 LIPN LRRC32 MID1 NOS2 NRBP1 PDIA5 REL SLC25A43 SRSF4 SYDE1 TRIM5 TRIP12 UBC ULBP2

Column: 41598_2023_38681_MOESM1_ESM.pdf-327-EIF2C1
Caption: statistically significant increase of Myc in normal compared to tumour tissue (Supplementary file, Fig. **S1**)  Supplementary Information
Genes (26): ABCB6 ACLY ADGRE3 CASP1 CASP7 CHIC2 CLEC4A DYNC1I1 FPR3 KIF3C LIX1L MAP3K14 MSL1 OAS3 OTUD3 PLEK POFUT4 PRICKLE2 RFX3 RGL1 SF3A3 SLC16A3 SUPT6H TANGO6 TP53BP2 UGGT1

Column: 41598_2023_38681_MOESM1_ESM.pdf-327-LOC284441
Caption: statistically significant increase of Myc in normal compared to tumour tissue (Supplementary file, Fig. **S1**)  Supplementary Information
Genes (25): AOAH ARRDC3 CASP5 CCL8 CCNL1 CD53 DEDD EHD3 GBP1 GPR176 IFI16 ITGA5 ITGB1 KRT75 LRRC42 LYN MTCP1 RIMKLA RUBCNL SIRPB2 SLC13A5 TASL TLNRD1 UCK2 USP18

Column: 41598_2023_38681_MOESM1_ESM.pdf-327-PMP22
Caption: statistically significant increase of Myc in normal compared to tumour tissue (Supplementary file, Fig. **S1**)  Supplementary Information
Genes (26): ABCF1 ADAM19 AGTPBP1 BICD1 CALD1 CCL4L2 CLASP1 DENND5A ELK3 EMILIN2 ETV3 EXOSC10 FCHSD2 GLIPR2 GPLD1 INVS ITPRIP LCP1 LMCD1 MAP7D2 MFSD11 NONO PIEZO1 S100PBP SHC1 THRAP3

Column: 41598_2023_38681_MOESM1_ESM.pdf-328-CSTT
Caption: statistically significant increase of Myc in normal compared to tumour tissue (Supplementary file, Fig. **S1**)  Supplementary Information
Genes (25): ARHGAP30 BNIP2 CALCOCO2 CALHM5 CASC3 CASP8 CCDC184 CCR1 CDK12 CHST15 CSDE1 DDX5 DENND3 FKBP7 GFRAL IL6R MYO1G PAG1 PLEKHM3 PRMT2IP SEL1L3 SLC4A1AP TRIM38 VANGL1 YWHAG

Column: 41598_2023_38681_MOESM1_ESM.pdf-328-CD300C
Caption: statistically significant increase of Myc in normal compared to tumour tissue (Supplementary file, Fig. **S1**)  Supplementary Information
Genes (26): ADAMTS2 CD68 CDH11 CEACAM4 DAAM2 DHX9 EHD4 GPR84 GRK5 LZTS1 NIN NUP85 P2RX1 PDGFB PLEKHG1 PRDM1 RELB RFTN1 SKI SLC30A1 SWAP70 TLR1 TMEM106A TNFAIP1 TTC21B TULP3

Column: 41598_2023_38681_MOESM1_ESM.pdf-328-UGDH
Caption: statistically significant increase of Myc in normal compared to tumour tissue (Supplementary file, Fig. **S1**)  Supplementary Information
Genes (26): ARHGAP22 C3 CD5 CHSY3 CNOT12 DHX57 ENAH FYN GFOD1 IRF9 MAF MAP3K2 P4HA2 PGM2L1 PLXDC2 RASSF5 RCSD1 SACS SLC35G2 SLCO2B1 STING1 TAF13 THOC5 TMEM217 UBE2J1 UBE2Z

Column: 41598_2023_38681_MOESM1_ESM.pdf-328-LEPRE1
Caption: statistically significant increase of Myc in normal compared to tumour tissue (Supplementary file, Fig. **S1**)  Supplementary Information
Genes (25): ACTR3 BTN2A1 CCL19 CDC42EP3 COL27A1 CXCR1 DOCK2 GUCY1A2 GYPC IL4I1 JAG1 KATNAL1 KLRG1 MAML2 MCAM MS4A6A NFATC1 OSBPL11 PANK2 RASGRP4 RNF19A SDCCAG8 SLC25A37 ST3GAL2 ZCCHC2

Column: 41598_2023_38681_MOESM1_ESM.pdf-328-KCTD3
Caption: statistically significant increase of Myc in normal compared to tumour tissue (Supplementary file, Fig. **S1**)  Supplementary Information
Genes (25): APLF CD4 CDK2 CNOT9 CXCR4 DCBLD1 F2R GIT2 HCK IER3 IER5 KHDRBS1 LY6G6C NIBAN1 PDE3A PRKCB RASAL2 RFFL RPH3A SPARC STK38 TGFB1 TNFSF13B TTYH3 YBX1

Column: 41598_2023_38681_MOESM1_ESM.pdf-328-ZNF597
Caption: statistically significant increase of Myc in normal compared to tumour tissue (Supplementary file, Fig. **S1**)  Supplementary Information
Genes (24): ACTN3 AVEN CAVIN1 CD226 CDC42EP4 CHEK2 CYBB EGLN3 FSTL1 GYPE KDM6B KIF2A NRROS PARP1 PCDHAC2 SIGLEC10 SLC1A4 SPSB1 TTC4 UBTD2 WASF2 WDR33 YBX3 ZSWIM2

Column: 41598_2023_38681_MOESM1_ESM.pdf-328-TRAF1
Caption: statistically significant increase of Myc in normal compared to tumour tissue (Supplementary file, Fig. **S1**)  Supplementary Information
Genes (25): ALS2 BCL6B BMP1 BMP2K CEP135 CHD1 DAB2 EHBP1 EIF2B4 IL1R1 IRAK2 KLF2 KLHL33 MPEG1 MS4A4A MTHFR PARP14 PLEKHG2 PLEKHM2 SIGLEC5 SMC6 SPRY4 STX11 TYMS VAMP3

Column: 41598_2023_38681_MOESM1_ESM.pdf-328-S100A7
Caption: statistically significant increase of Myc in normal compared to tumour tissue (Supplementary file, Fig. **S1**)  Supplementary Information
Genes (26): AIF1 BBS9 C1RL CD300LB CEMIP2 DHX8 DSCC1 EOGT EPAS1 FHL3 FNDC3B FZD5 HDGF IDH1 IFNGR2 KDM3A LILRA1 MBD5 NAV1 NOL3 OLFML2B SNRNP40 TRA2B USP31 VSIG4 XPNPEP1

Column: 41598_2023_38681_MOESM1_ESM.pdf-328-ELK4
Caption: statistically significant increase of Myc in normal compared to tumour tissue (Supplementary file, Fig. **S1**)  Supplementary Information
Genes (25): AGAP1 APOL3 ARHGEF10 BLMH CCL7 CLEC7A FRMD4B HDX ITPRIPL1 KDM5B KRT32 L3HYPDH LAIR1 NCKAP1L PDCD1LG2 PPP3R1 PREX1 R3HDM1 RGS2 SLC16A1 SOCS5 STK17B SYNJ2 TNFSF11 TXNDC12

Column: 41598_2023_38681_MOESM1_ESM.pdf-328-LIPI
Caption: statistically significant increase of Myc in normal compared to tumour tissue (Supplementary file, Fig. **S1**)  Supplementary Information
Genes (25): APOLD1 BCL2A1 BCORL1 C17orf107 CD69 COL4A2 CR1 EMC1 FUT4 GUCY1B1 LPGAT1 MAP2K3 METAP1D NLRC4 NRAS NRIP1 PDLIM3 RASAL3 RNF24 RPIA SIGLEC9 SOX7 TARDBP WDR35 ZMYM4

Column: 41598_2023_38681_MOESM1_ESM.pdf-328-PLEKHA2
Caption: statistically significant increase of Myc in normal compared to tumour tissue (Supplementary file, Fig. **S1**)  Supplementary Information
Genes (26): AMDHD1 BARD1 CAPZA1 CCDC102B CD200 DYSF FAM110D FHOD1 GPCPD1 HIP1 HMOX1 IL24 INSIG2 LHFPL2 MAP3K12 MEDAG NES POLR3C RRM2 RUNX2 SOD2 SRBD1 STAMBP TRDMT1 WIPF2 YME1L1

Column: 41598_2023_38681_MOESM1_ESM.pdf-329-RECQL
Caption: statistically significant increase of Myc in normal compared to tumour tissue (Supplementary file, Fig. **S1**)  Supplementary Information
Genes (7): CNOT11 ELOVL5 HNRNPF KCNE4 MCL1 PUS7 UIMC1

Column: 41598_2023_38681_MOESM1_ESM.pdf-329-OGFRL1
Caption: statistically significant increase of Myc in normal compared to tumour tissue (Supplementary file, Fig. **S1**)  Supplementary Information
Genes (25): BABAM2 CDC27 CDKN1A CLEC2B DIP2B DUSP1 EDEM1 ERCC3 FUBP1 GNL1 HPCAL1 IRF1 JUNB KSR1 LRRFIP1 MS4A1 NEK6 NFIL3 NOCT PAPOLG PUS10 RAP2A SH3GL1 TIPE1 UGCG

Column: 41598_2023_38681_MOESM1_ESM.pdf-329-SLIT3
Caption: statistically significant increase of Myc in normal compared to tumour tissue (Supplementary file, Fig. **S1**)  Supplementary Information
Genes (25): ACSM4 APOBEC3F CACNA2D4 CD72 DCHS1 DDX18 ERRFI1 GEN1 INTS6L KLF8 ME1 MGAT2 NFKB1 NPHP3 PDGFRB PNRC1 PTPRM SOCS3 SPOP THADA THG1L TMEM218 ZFP36L1 ZNF143 ZNF608

Column: 41598_2023_38681_MOESM1_ESM.pdf-329-SP140L
Caption: statistically significant increase of Myc in normal compared to tumour tissue (Supplementary file, Fig. **S1**)  Supplementary Information
Genes (24): ADAMTS4 C1QC CD163 CEP164 CLIC2 CNRIP1 DAPP1 DNAJC18 GGT5 IL1RAP LAPTM5 MYO1F NAP1L1 PAK2 PALMD PRXL2C RAB23 RNFT1 RPGR SDC3 THEMIS2 TMEM255B TMEM273 ZFP36

Column: 41598_2023_38681_MOESM1_ESM.pdf-329-TTYH2
Caption: statistically significant increase of Myc in normal compared to tumour tissue (Supplementary file, Fig. **S1**)  Supplementary Information
Genes (25): ANTXR2 APAF1 BIRC3 BNIP3L CNTRL DDI2 EEF2K FIRRM FOS GAB3 GIMAP5 HOXA4 IL18R1 JCAD MED8 NAMPT NFE2 NID1 RBMS1 SLFN5 SSTR2 STEAP4 TRIM34 TUBB6 WDR43
